Paper: PMC9351388
Gene lists read by software from the paper's tables and supplementary files (Rummagene). Names were converted to human gene symbols, whatever the organism studied; row order is not kept.

Column: LSA-2021-01320_TableS5.xlsx-Sheet1-Gene
Genes (7): ANO1 ATP5F1B CFTR FOXJ1 RPL13A SLC26A9 SPDEF
